Paper: PMC13712374
Source: Rummagene, which extracts columns of genes from supplementary tables. Genes are given as human symbols even where the study used another organism, and not in the table's order.

Column: v1.xml-Table-Gene
Genes (13): ABCA4, BBS1, BEST1, CEP290, CHM, CRB1, PRPF31, PRPH2, RHO, RP1, RPGR, RS1, USH2A
